Paper: PMC10918714
Source: Rummagene, which extracts columns of genes from supplementary tables. Genes are given as human symbols even where the study used another organism, and not in the table's order.

Column: PUL2-14-e12350-s001.docx-0-Transcript_Annotation
Genes (65): HAL, SUGP1, HERC1, REST, EBF2, FBRSL1, USP1, GRID1, SCGN, DSG1, ST13, POU2F3, MED23, ADH1B, UNC5CL, LIPG, ALDH1A2, RAB2A, PADI1, AKR1A1, NRIP1, SLC38A10, MTARC1, SDR42E1, PDILT, WIPI1, SEC23A, ABCA1, MEF2A, CELSR2, CPS1, NADSYN1, SLCO1B1, PEAK1, GCKR, PPP6R2, PDE3B, COG5, TRMT61A, DOK7, TRAIP, CDKL1, NPHS2, CADM2, SERPINB11, KIF20B, HTR4, GPAM, RRAS2, TNFAIP8, TFDP2, RABGAP1, EHBP1, ZPR1, CETP, PLA2G3, PEX10, GATA4, APOB, RMDN2, CUX2, FDPS, SHANK2, KLK11, UBE2D4
